Gene lists read by software from the paper's tables and supplementary files (Rummagene). Names were converted to human gene symbols, whatever the organism studied; row order is not kept.

Genes (5): NOX5, NOX3, NOX1, NOX4, CYBB
Column: antioxidants-13-01065.nxml-Table_1-NADPH_Oxidases_Isoforms

Paper: PMC11428334
